Gene lists read by software from the paper's tables and supplementary files (Rummagene). Names were converted to human gene symbols, whatever the organism studied; row order is not kept.

Genes (9): MXD3, JUN, MYBL2, E2F8, MSX1, TP53, DNMT1, SNAI2, PRRX1
Column: main.nxml--Gene
Caption: dynamics for the most likely transcription factor-encoding genes from our candidate gene list in **Table 1**  Ranked candidate reprogramming factorsJUNSNAI2TP53MXD3MSX1MYBL2PRRX1E2F8DNMT1

Paper: PMC7809436
